Gene lists read by software from the paper's tables and supplementary files (Rummagene). Names were converted to human gene symbols, whatever the organism studied; row order is not kept.

Genes (8): TGFBR2, BIRC3, BTRC, PARD6B, CCND1, TGFB2, CDH1, WNT6
Column: mmc2.docx-5-Symbol

Genes (5): HNRNPA3, HNRNPR, SF3A3, CDH1, RBMX
Column: mmc2.docx-7-target_gene

Paper: PMC11785583
